Paper: PMC10258561 (part 3 of 4)
Source: Rummagene, which extracts columns of genes from supplementary tables. Genes are given as human symbols even where the study used another organism, and not in the table's order.

Column: MSB-19-e11627-s012.xlsx-eGRN-gene_name
Caption: same parameters as described above and obtained additional eGRNs for primary CD4+ T‐cells (Dataset **EV5**)  Dataset EV5  Click here for additional data file
Genes (2252): A3GALT2 AANAT ABAT ABCA10 ABCA5 ABCB1 ABCC1 ABCC11 ABCC2 ABCC8 ABCD1 ABCD4 ABCG2 ABHD13 ABHD17A ABHD17B ABHD18 ABHD4 ABHD8 ABI2 ABL1 ABTB1 ABTB3 ACACB ACADS ACBD5 ACP2 ACSL1 ACTR1A ACTR5 ACVR1B ACVR1C ACVR2B ACVRL1 ACY3 ADAMTS13 ADAMTS14 ADAMTS2 ADAMTS7 ADAP1 ADAP2 ADAT3 ADCK5 ADGRA3 ADGRE3 ADGRF1 ADGRG1 ADO ADORA2A ADORA3 ADPRHL1 ADRM1 AGAP3 AGPAT3 AGTPBP1 AGTRAP AHCTF1 AHR AIFM2 AJUBA AKAP13 AKAP5 AKAP7 AKAP8 ALDH16A1 ALDH18A1 ALDH1A2 ALDH9A1 ALG1 ALG6 ALKBH3 ALOX15B ALOX5 ALPK3 ALPL AMDHD2 AMIGO2 AMMECR1L AMOTL1 AMZ1 ANGEL2 ANK1 ANKHD1 ANKK1 ANKRD13B ANKRD13C ANKRD33B ANKRD37 ANKRD49 ANKRD52 ANKRD53 ANKRD9 ANKS6 ANO8 ANP32B ANPEP ANXA2 AP3M2 AP5B1 AP5M1 APBB3 APC2 APLP1 APOA2 APOBEC3A APOBEC3F APOL1 APOL2 APOL3 APPL2 AQP9 ARC ARFGAP2 ARGLU1 ARHGAP21 ARHGAP22 ARHGAP25 ARHGAP29 ARHGAP4 ARHGAP5 ARHGDIA ARHGEF10L ARHGEF11 ARID1B ARID3A ARID5A ARID5B ARL5C ARMC9 ARNT ARPC5L ARPP21 ARRB2 ARSD ASAP2 ASB6 ASCL3 ASCL5 ASGR1 ASPHD1 ASPHD2 ASRGL1 ASS1 ATF5 ATF7IP ATG101 ATG16L1 ATG2A ATG3 ATG9A ATL1 ATOH8 ATP10A ATP10B ATP6V0A2 ATP7A ATP7B ATP8A1 ATP8B3 ATPAF2 ATXN7L2 ATXN7L3 AUH AUTS2 AVPI1 B3GAT1 B3GNT8 B4GALNT3 B4GALNT4 B4GALT6 BAALC BABAM2 BAG3 BAHD1 BAIAP2 BAIAP2L1 BANP BARD1 BASP1 BBIP1 BBX BCL11A BCL2L14 BCL3 BCL7B BCL9 BCLAF3 BCOR BEAN1 BEGAIN BEND5 BEND6 BEST1 BEX3 BEX4 BHLHE41 BICRA BIRC6 BLOC1S4 BLTP3A BLVRA BMERB1 BMF BMI1 BMPR1A BMPR2 BNIP3 BOLA3 BPTF BRAT1 BRMS1 BROX BRSK1 BTBD19 BTBD7 C10orf88 C11orf16 C17orf107 C19orf81 C1orf116 C2 C20orf203 C22orf42 C2CD2 C2CD2L C2orf68 C3AR1 C3orf22 C3orf52 C4BPB C5AR1 C5AR2 C5orf58 C6orf58 C8orf58 C9orf72 CABP4 CACFD1 CACHD1 CACNB3 CACNB4 CALCOCO2 CALHM6 CAMK1 CAMSAP3 CAMTA2 CAND2 CAPN12 CAPN14 CAPN6 CAPN7 CAPS2 CARD11 CARMIL3 CASP1 CASP3 CASP8 CASZ1 CATSPER1 CAV1 CAV2 CAVIN1 CBLB CBLN3 CBR3 CBX7 CC2D1B CCDC102A CCDC112 CCDC117 CCDC120 CCDC159 CCDC50 CCDC69 CCDC80 CCDC81 CCDC88C CCDC9 CCL28 CCN6 CCND2 CCNT1 CCNY CCPG1 CCR1 CCR7 CCSER1 CCT8 CD109 CD14 CD180 CD247 CD274 CD300LB CD302 CD48 CD59 CD68 CD83 CD86 CD93 CDA CDAN1 CDC25C CDC34 CDC42BPG CDC42EP3 CDC42SE1 CDH2 CDH23 CDH24 CDHR3 CDIPT CDK11A CDK11B CDK19 CDK5R1 CDKL4 CDKN1A CDKN1C CDKN2B CDO1 CDON CDR2L CDRT15 CEACAM3 CEACAM4 CEBPA CELF1 CELF2 CELSR3 CEMIP2 CENATAC CEP126 CEP70 CEPT1 CERS4 CES4A CFAP100 CFAP141 CFAP58 CFAP91 CFAP97 CFB CFD CGN CHAC1 CHCHD2 CHD7 CHD8 CHGB CHIC1 CHN1 CHPF CHRAC1 CHRDL1 CHRFAM7A CHRM4 CHRM5 CHRNB4 CHRNE CHST12 CHST15 CHURC1 CIAO3 CIAPIN1 CIB3 CIBAR1 CILP CIMAP1B CKAP4 CLCF1 CLCN1 CLCN7 CLDN23 CLEC10A CLEC14A CLEC17A CLEC2D CLEC4A CLEC4C CLEC5A CLEC7A CLIP4 CLPTM1 CLTB CMPK2 CMTM2 CMTM3 CNBD2 CNFN CNIH2 CNIH3 CNIH4 CNKSR2 CNKSR3 CNNM4 CNOT12 CNTN1 CNTNAP1 CNTNAP2 COBLL1 COG1 COL4A4 COL6A1 COL8A2 COMMD2 COMMD5 COMTD1 COPZ2 COQ10A CORO6 CPD CPEB3 CPEB4 CPVL CR1 CR2 CRABP2 CRACD CRADD CRB2 CREBZF CREG2 CRIM1 CRIP1 CRISPLD2 CRTC1 CRY1 CSGALNACT1 CSK CSNK1D CSRP2 CTAG2 CTDSP2 CTF1 CTHRC1 CTRC CTSD CTSF CTSK CTSL CTSZ CUL4B CUX2 CXCL16 CXCL9 CXCR1 CXCR4 CXCR5 CXXC5 CYB561A3 CYB5A CYP1B1 CYP20A1 CYP27B1 CYRIA CYRIB CYSTM1 DACT1 DACT3 DAD1 DAPK3 DAPP1 DBNDD2 DBT DCAF5 DCBLD1 DCBLD2 DCK DCST1 DCTN5 DCXR DDHD1 DDHD2 DDIT4 DDO DDX39A DDX3X DDX43 DDX60 DECR2 DEDD2 DEF8 DEFB1 DEGS1 DENND4C DENND6B DEPDC5 DEPP1 DEXI DGAT1 DGKD DHRS12 DHX34 DIABLO DIPK1A DISC1 DLC1 DLEC1 DLEU7 DLG3 DLK2 DMAC2L DMXL2 DNAAF9 DNAH10 DNAH12 DNAH17 DNAJA4 DNAJB2 DNAJB5 DNAJC18 DNAJC28 DNASE1L1 DNASE2 DOC2A DOCK1 DOK3 DOK4 DOLK DOLPP1 DPY19L2 DPY19L4 DPYSL2 DPYSL3 DRAM1 DRC12 DRC8 DROSHA DSC2 DSEL DSG2 DSP DTX3 DTX4 DUOX1 DUOX2 DUSP15 DUSP16 DUSP28 DUSP5 DUSP6 DUSP7 DUSP8 DVL3 DYDC2 DYNLT1 DYNLT4 DYRK2 DYRK3 EAF1 EBF1 ECHDC2 ECHDC3 EDC3 EDN1 EDNRB EDRF1 EEF2K EEF2KMT EEIG1 EFCAB7 EFCAB8 EFEMP2 EFHD2 EFR3A EGF EGFL7 EGLN1 EGLN2 EGLN3 EGR1 EGR2 EHBP1L1 EHD1 EID3 EIF1AD EIF5A2 ELF3 ELL ELL2 ELMO2 ELMOD3 ELOF1 ELP2 EMD EML3 ENAH ENC1 ENDOD1 ENDOU ENPP4 ENPP5 ENTPD1 EOGT EPCAM EPCIP EPGN EPHX1 EPN2 EPS8L1 EPSTI1 ERC2 ERCC3 EREG ERGIC1 ERMARD ERO1B ERP29 ERV3-1 ESRRA ESYT1 ETF1 ETNK2 ETS1 ETV2 ETV5 EVA1C EWSR1 EXD2 EXOC3L1 EXOSC4 EXPH5 EXTL3 F12 F13A1 F2RL1 FAIM FAM107B FAM111B FAM131A FAM131B FAM168B FAM171A1 FAM171A2 FAM177B FAM178B FAM184B FAM20C FAM219A FAM221A FAM222B FAM234A FAM241A FAM3C FAM76B FARP1 FARSA FBP1 FBXL12 FBXL15 FBXL18 FBXL19 FBXO21 FBXO25 FBXO27 FBXO31 FBXO32 FBXW7 FCER2 FCMR FFAR2 FFAR3 FGD3 FGF10 FGF18 FGF6 FICD FITM1 FKBP10 FKBP14 FKBP1B FLACC1 FLNB FLYWCH2 FOLR3 FOSL1 FOSL2 FOXF2 FOXJ2 FOXK1 FOXO1 FOXO3 FOXO4 FOXP3 FOXQ1 FPR1 FPR2 FRMD4A FRMPD3 FRY FSCN1 FTH1 FTO FTSJ3 FZD3 G0S2 GAB1 GABARAP GABBR1 GABPA GABPB1 GABRR1 GADD45A GADD45B GALNS GALNT1 GALNT14 GALNT4 GANAB GAREM2 GARIN1A GARRE1 GAS2L1 GATAD2A GBP1 GBP2 GBP3 GBP7 GCAT GCFC2 GCNT2 GCSAM GDI1 GDPD2 GDPD4 GGA1 GHRL GIMAP2 GIMAP5 GIMAP7 GLB1L GLB1L3 GLDC GLP1R GLTPD2 GMEB1 GMEB2 GMIP GMNN GNA12 GNA13 GNAI1 GNG11 GNG2 GNG4 GNPDA1 GORASP1 GP6 GPATCH3 GPHN GPKOW GPM6B GPR12 GPR132 GPR155 GPR171 GPR174 GPR18 GPR27 GPR32 GPR35 GPR84 GPRASP1 GPRIN3 GPS1 GRAMD1A GRAMD1C GRIN2D GRK2 GRK3 GRK5 GRK7 GRPR GRSF1 GSAP GSN GSPT2 GSTM1 GSTM3 GSTO2 GTF2IRD1 GTF3C1 GTPBP1 GTPBP10 GYG2 GYPC H2AC20 H2AC21 H2AJ H2BC21 H3-3B H4C16 HABP4 HAPSTR1 HAUS4 HCAR2 HCAR3 HCFC2 HCK HCRTR1 HDAC4 HDAC5 HDAC7 HDAC9 HDGFL3 HDX HECA HECTD2 HEG1 HENMT1 HERC6 HES4 HEXB HGF HGFAC HGS HHIP HIC1 HIF1A HIVEP1 HIVEP2 HLA-F HM13 HMCES HMGB1 HMGN3 HMHB1 HNRNPLL HOMER2 HORMAD1 HOXA1 HOXA11 HOXA13 HOXA2 HOXA3 HOXB1 HOXB6 HOXB7 HOXB8 HOXB9 HPS3 HPS6 HPX HSD11B1L HSD17B3 HSD3B7 HSF2 HSF5 HSPA1A HSPA1B HSPA1L HSPBAP1 HSPBP1 HUWE1 IDI1 IDNK IER3 IFFO1 IFI30 IFI44 IFI44L IFIH1 IFIT1 IFIT1B IFIT2 IFIT3 IFIT5 IFITM1 IFITM10 IFITM2 IFITM3 IFNG IFNGR2 IGF1R IGF2R IGFLR1 IGLON5 IGSF9B IKZF1 IL12B IL13RA1 IL15RA IL18BP IL18RAP IL1RN IL24 IL2RA IL4I1 IL7R ILKAP INAFM1 INO80C INPP5A INPP5K INSL3 INSR INTS5 INTS7 INTU IP6K1 IQCN IRAG1 IRAK2 IRF2BP2 IRF2BPL IRF4 IRF9 IRX1 IRX3 ISY1 ITGA10 ITGA7 ITGAX ITGB8 ITIH1 ITIH4 ITPK1 ITPKC JADE3 JAK1 JAK3 JHY JMJD6 JMY JOSD2 JPH1 JPH3 JUNB JUND KAT6A KAT8 KATNAL1 KATNAL2 KATNB1 KATNIP KBTBD4 KBTBD8 KCMF1 KCNA3 KCNA5 KCNAB3 KCNE1 KCNH1 KCNH3 KCNH8 KCNJ1 KCNJ11 KCNJ2 KCNJ5 KCNJ6 KCNJ9 KCNK12 KCNK7 KCNMB1 KCNMB4 KCNN2 KCNQ1 KCNQ3 KCTD11 KCTD13 KCTD18 KCTD19 KCTD2 KCTD7 KDELR2 KDM4B KDM5C KDM6A KDM6B KDM7A KDM8 KIAA0040 KIAA0232 KIAA0513 KIAA0930 KIAA1191 KIAA1586 KIAA1958 KIF13A KIF1C KIF3B KIFC3 KIRREL1 KLF11 KLF13 KLF3 KLF4 KLF9 KLHDC2 KLHL13 KLHL21 KLHL26 KLHL5 KLHL6 KLRB1 KMT2A KMT2D KMT5C KREMEN1 KYNU L3MBTL3 LAMC1 LAMP5 LAP3 LARGE2 LARP6 LASP1NB LBH LCA5 LCAT LCP2 LDB3 LDLRAD3 LEF1 LEMD3 LEPROT LFNG LGALS4 LGALSL LGI4 LGSN LHX2 LIAT1 LILRA2 LILRB1 LILRB3 LILRB4 LIMK2 LMBR1L LMO1 LMTK1 LMTK3 LNX2 LONRF2 LPAR2 LPAR3 LRCH1 LRIG1 LRIT3 LRP1 LRP2BP LRP6 LRRC39 LRRC43 LRRC49 LRRC56 LRRC59 LRRC75A LRRC8C LRRK1 LRTM3 LSG1 LSP1 LTBP1 LTBP4 LY6G6C LY6K LY86 LY9 LYL1 LYNX1 LYPD3 LZTS1 M1AP MADD MAGED1 MAGI2 MAMDC2 MAML1 MANBAL MAP1A MAP1LC3A MAP1S MAP2K7 MAP3K1 MAP3K10 MAP3K11 MAP3K13 MAP3K20 MAP3K3 MAP3K5 MAP3K7CL MAP3K9 MAP4K3 MAP4K4 MAP4K5 MAPK13 MAPK7 MAPK8IP1 MAPRE3 MARCKSL1 MARK4 MARVELD2 MAST1 MAST3 MASTL MAU2 MAX MBD6 MCCC1 MCEMP1 MCF2L MCF2L2 MCL1 MCOLN1 MCOLN3 MDFIC ME3 MED11 MED12L MED16 MED17 MED27 MED28 MEF2A MEFV MEGF8 MEGF9 MEI4 MEIS1 MEPCE METRNL MFN2 MFSD2A MFSD2B MFSD8 MGAM MGAT5 MGAT5B MGMT MGRN1 MICAL2 MICAL3 MICU3 MIDEAS MIDN MIEN1 MIER2 MIER3 MIGA1 MIIP MINK1 MKRN1 MKRN3 MLLT11 MLST8 MMD MMP14 MMP19 MMP2 MMP21 MMP25 MNT MOB1B MOB3A MOB3B MOBP MOCS3 MORC2 MOV10 MPEG1 MPND MPPE1 MPV17L2 MREG MRPL28 MRPL34 MRPL41 MRPS24 MSANTD1 MSANTD2 MSI2 MSLN MSR1 MSRB1 MST1R MT1F MTA3 MTARC1 MTCL1 MTERF2 MTFR2 MTHFR MTMR1 MTMR12 MTMR14 MTSS1 MTSS2 MTURN MTUS1 MTUS2 MTX1 MVB12A MX1 MX2 MXD1 MXD3 MXI1 MYADM MYBPC3 MYCN MYD88 MYEF2 MYH11 MYH3 MYO15A MYO3B MYO5A MYPOP MZB1 N4BP1 NAA16 NAA25 NAA38 NAB2 NAMPT NAP1L2 NAP1L4 NAPB NAT14 NAXD NBEA NBN NCF1 NCF2 NCKAP5L NCKIPSD NCOR2 NCS1 NDST2 NDUFA6 NECAB1 NECAB3 NECTIN4 NEDD9 NEFH NEIL1 NEIL2 NEK3 NELFB NEU1 NEURL1 NFATC1 NFATC3 NFE2 NFIA NFIL3 NFKB1 NFKB2 NFKBIA NFKBIB NFKBID NFKBIE NFKBIZ NGRN NHERF2 NHERF4 NIBAN3 NINJ1 NIPSNAP1 NIPSNAP3B NKD2 NLRC5 NLRP6 NME3 NMT2 NOB1 NOD2 NODAL NOL4L NOP2 NOTCH4 NPAS1 NPEPL1 NPL NPPA NQO1 NR1D1 NR1H2 NR1H3 NR4A1 NRBP2 NRM NRSN2 NRTN NSG1 NT5DC3 NT5E NTHL1 NTMT1 NUAK2 NUDT12 NUDT8 NUP50 NYNRIN OAS1 OAS2 OAS3 OCEL1 OCIAD2 ODAD1 ODF2L OOSP1 OPLAH OPTN ORAI3 OSBP OSBPL2 OSBPL3 OSGIN1 OTOF OTUD1 OTUD5 OTUD7A OXA1L P2RY14 P2RY6 P3H4 PABPN1L PACSIN1 PADI2 PADI4 PAF1 PAG1 PAIP2 PAIP2B PAK1 PAK3 PALM2AKAP2 PALMD PANK3 PAOX PAPOLG PAPSS2 PARD6A PARD6B PARD6G PARP12 PARP14 PARP8 PARP9 PATJ PAX5 PCBD1 PCDHGB7 PCSK7 PDCD1LG2 PDE2A PDE4A PDGFC PDLIM1 PDSS1 PDXK PECR PEDS1 PELI1 PELI2 PELI3 PER2 PERP PEX11B PEX11G PEX13 PEX16 PEX5L PFKFB2 PFKFB3 PFKFB4 PGC PGS1 PHC3 PHF11 PHF2 PHF21A PHKA2 PHLDA2 PHRF1 PHYHIP PI4K2A PI4KB PIAS3 PIAS4 PIGH PIGO PIGR PIK3CA PIK3R2 PIM2 PIM3 PINK1 PIP5K1B PITPNA PIWIL2 PKIA PKLR PLAGL2 PLAUR PLCD1 PLCD4 PLCG1 PLD1 PLD2 PLD3 PLEKHA1 PLEKHA4 PLEKHA5 PLEKHA8 PLEKHD1 PLEKHG2 PLEKHM1 PLEKHN1 PLEKHO2 PLOD1 PLPP3 PLXDC2 PLXNB1 PLXNC1 PM20D1 PMPCA PNISR PNKP PNMA1 PNPLA1 PNPLA7 POC1A PODXL2 POLB POLD4 POLE4 POLI POLR2J3 POLR3E PON2 POU2AF1 PPARD PPARG PPARGC1A PPARGC1B PPCDC PPEF2 PPM1D PPM1E PPM1M PPP1R13B PPP1R14C PPP1R37 PPP1R3B PPP1R3F PPP1R3G PPP1R9A PPP2R2D PPP2R3A PPP2R5B PPP4R3A PPP6R1 PRCC PRDM1 PRDM11 PRDM6 PRDM8 PRDX2 PRICKLE3 PRKACA PRKCA PRKCE PRKCZ PRKD3 PRKX PROB1 PROM1 PROM2 PRORP PROSER2 PRPH2 PRPS2 PRRT2 PRX PRXL2A PSAP PSCA PSD PSD3 PSMA7 PSMC2 PSMD11 PSMD9 PTGFRN PTK2 PTK6 PTPN13 PTPN14 PTPN6 PTPRF PTPRO PTPRS PTPRU PTTG2 PURA PXDC1 PXDN PYGM QNG1 QPRT R3HDM4 RAB11FIP4 RAB12 RAB15 RAB24 RAB30 RAB33A RAB35 RAB36 RAB37 RAB3B RAB40A RAB40C RAB43 RAB8A RABEP2 RABGEF1 RABL6 RAD23B RAG2 RAI1 RAMAC RAP2B RAPGEF3 RAPGEF4 RAPGEF6 RAPSN RARA RARRES2 RASA4B RASGRP4 RASSF3 RBCK1 RBKS RBL1 RBM38 RBM42 RBM43 RBM44 RBMS1 RBMS3 RBPMS RBSN RCAN2 RCAN3 RCE1 RDH12 RDH13 REC8 RECK REL RELL2 RELT REM2 RENBP RETREG1 REXO1 REXO4 RFK RFX1 RGL1 RGL3 RGP1 RGS10 RGS11 RGS12 RGS13 RGS2 RHBDF2 RHOC RIBC1 RIC8B RICTOR RIGI RILP RILPL2 RIMKLA RIMKLB RIMOC1 RINL RIPK3 RIPOR1 RMC1 RMDN2 RMDN3 RNASEK RNASET2 RNF112 RNF122 RNF125 RNF135 RNF141 RNF152 RNF19B RNF208 RNF215 RNF216 RNF31 RNF40 ROBO4 RP1L1 RPGRIP1 RPS27A RPS6KA2 RPS6KB2 RRAGD RRAS2 RRP1 RSAD2 RSPH1 RSPH9 RTEL1 RTKN RTL8A RTL8C RTN2 RUBCN RUFY3 RUFY4 RUNDC3B RUNX1 RUSC2 RWDD2A RXRA RYBP RYK S100A10 S100A11 SACK1H SAMD9L SAMHD1 SAP30BP SAR1A SAR1B SAT2 SATB1 SAXO5 SBF1 SBK1 SBNO2 SBSPON SCHIP1 SCMH1 SCN8A SCN9A SCO2 SCUBE1 SCUBE2 SCYL1 SDHB SEC14L5 SECTM1 SELENOM SELENOP SELENOS SELL SEMA3F SEMA4B SEMA6B SEMA6C SEMA7A SENP7 SEPTIN3 SEPTIN6 SERINC2 SERINC5 SERPINA1 SERPINB9 SERPING1 SERPINH1 SERTM2 SESN1 SESN3 SETBP1 SEZ6L2 SF3A1 SFMBT1 SFMBT2 SFN SFR1 SGK1 SGPP2 SGSH SGTA SGTB SH2B2 SH3BGRL2 SH3BP4 SH3BP5 SH3GL1 SH3PXD2A SHANK1 SHANK3 SHC1 SHISA2 SHISA4 SHISAL2A SHKBP1 SHROOM3 SIDT1 SIDT2 SIGIRR SIGLEC10 SIGLEC11 SIGLEC14 SIGLEC5 SIGLEC6 SIGLEC7 SIGLEC8 SIK1 SIK3 SIRPA SIRT2 SIRT6 SIRT7 SKIDA1 SKOR1 SLAMF1 SLAMF7 SLC10A1 SLC10A6 SLC12A3 SLC12A4 SLC12A9 SLC14A1 SLC15A4 SLC16A3 SLC16A5 SLC16A9 SLC19A2 SLC1A3 SLC22A1 SLC22A31 SLC23A1 SLC24A1 SLC24A3 SLC25A25 SLC25A32 SLC25A33 SLC25A34 SLC25A4 SLC26A6 SLC2A3 SLC2A6 SLC35D2 SLC35E1 SLC35F6 SLC35G1 SLC37A1 SLC37A3 SLC38A2 SLC39A13 SLC3A1 SLC41A1 SLC43A2 SLC45A4 SLC46A1 SLC49A3 SLC49A4 SLC4A4 SLC4A5 SLC51A SLC61A1 SLC7A2 SLC7A5 SLC7A6OS SLC7A7 SLC7A9 SLC9A1 SLC9B1 SLC9C1 SLCO5A1 SMAD4 SMAGP SMARCC2 SMARCD1 SMARCD3 SMIM14 SMIM18 SMIM47 SMO SMOC1 SMURF2 SNAPC2 SNCAIP SNRPN SNTB2 SNURF SNX10 SNX15 SNX21 SNX24 SNX25 SNX27 SOAT1 SOCS2 SOCS5 SORCS2 SORD SORL1 SOX12 SOX15 SOX4 SPAG16 SPAG4 SPATA13 SPATA2 SPATA21 SPATA24 SPATA2L SPDYE1 SPHK1 SPHK2 SPI1 SPICE1 SPIN2B SPIN3 SPINK4 SPMIP4 SPON2 SPOUT1 SPPL3 SPRED1 SPRY1 SQSTM1 SRA1 SREBF1 SRP68 SRPX2 SSH2 SSNA1 ST18 ST3GAL1 ST3GAL5 ST6GALNAC1 ST6GALNAC2 ST8SIA5 STAB1 STAMBP STARD8 STAT1 STAT4 STAT5A STAT5B STK31 STKLD1 STX10 STX11 STX18 STX1A STX4 STX5 STX6 STXBP2 SUFU SUGP1 SUGT1 SULT1A1 SULT4A1 SUN1 SURF4 SWT1 SYCE1L SYCP2L SYNE1 SYNE3 SYNGR3 SYNJ1 SYNJ2 SYP SYS1 SYT15 SYT3 SYT4 SYTL2 SZRD1 TACR2 TADA2B TAF13 TAF5L TAGAP TAGLN TAMALIN TANC1 TAPT1 TAS1R1 TAS1R3 TAS2R10 TAS2R14 TASL TATDN2 TBATA TBC1D30 TBC1D8B TBC1D9B TBK1 TBL1X TBL3 TCAF2 TCEAL4 TCEAL8 TCEAL9 TCF4 TCF7L2 TCIRG1 TCN2 TCOF1 TCP10L TCP11L2 TDRKH TEDC1 TEKT1 TEKT2 TENT5B TEPSIN TESK1 TEX12 TEX29 TFEB TFIP11 TGFA TGFBR2 TGIF1 TGM3 TGM4 THAP10 THEM4 THEMIS2 THNSL2 THOC6 THSD1 THSD7A TIE1 TIFA TIGAR TIMM44 TINAGL1 TJAP1 TJP2 TK2 TKTL1 TLDC2 TLE3 TLNRD1 TLR7 TM6SF1 TMC4 TMCC3 TMCO6 TMEM101 TMEM102 TMEM117 TMEM131L TMEM134 TMEM140 TMEM164 TMEM170B TMEM187 TMEM198 TMEM201 TMEM212 TMEM220 TMEM238 TMEM238L TMEM263 TMEM268 TMEM63B TMEM88 TMEM91 TMEM98 TMPRSS3 TMSB15B TMSB4X TMT1B TNFAIP3 TNFRSF12A TNFRSF13C TNFRSF14 TNFRSF19 TNFRSF21 TNFSF10 TNFSF12 TNIP2 TNNI2 TNS1 TOM1L2 TOMM70 TOR4A TOX2 TOX4 TP53BP1 TP53I11 TP53I3 TP53INP1 TP53TG5 TPBG TPD52L2 TPGS1 TPM2 TPM4 TPO TPP2 TPRN TPST1 TRABD2A TRAF7 TRAK2 TRAPPC14 TRIB1 TRIB2 TRIM11 TRIM22 TRIM23 TRIM3 TRIM32 TRIM45 TRIM6 TRIM62 TRIOBP TRIP6 TRMT11 TRNP1 TRPM4 TRPV4 TSC22D1 TSEN34 TSHR TSKS TSLIG3C TSPAN12 TSPAN15 TSPAN17 TSPAN7 TSPOAP1 TSR3 TSSK4 TSSK6 TTC12 TTC21A TTC32 TTC39C TTLL6 TTLL9 TTYH3 TUBA1A TUBA3E TUBB2B TUFT1 TULP2 TULP4 TUSC1 TUT7 TXNRD3 TYMP U2AF1L4 UBALD1 UBASH3A UBE2D2 UBE2E2 UBE2J1 UBE2L6 UBFD1 UBN1 UBP1 UBTD1 UBTF UBXN11 UBXN2A UCP3 UGCG UIMC1 ULBP2 ULBP3 UMODL1 UNC119 UNC5A UNC5CL UNK UPF1 UPK3A UPP1 UQCRC1 URI1 UROC1 USB1 USP20 USP3 USP32 USP42 USP50 USP6NL USPL1 UTP25 VAMP5 VANGL1 VARS2 VASH2 VAV2 VCP VDR VEGFA VPREB1 VPS13A VPS18 VPS9D1 VSIG1 VSIR VSTM5 VTN VWCE VWDE WAPL WARS1 WBP11 WDR11 WDR18 WDR26 WDR41 WDR45 WDR47 WDR59 WDR64 WDR81 WDR97 WHRN WIPF2 WNT4 WNT5A WWC3 WWP2 WWTR1 XG XIRP1 XKR7 XPNPEP3 YEATS2 YIPF3 YIPF4 YJU2 YKT6 YOD1 ZACN ZBED8 ZBP1 ZBTB10 ZBTB11 ZBTB14 ZBTB18 ZBTB21 ZBTB25 ZBTB39 ZBTB44 ZBTB45 ZBTB7B ZC3H12B ZC3H12D ZCCHC24 ZCCHC7 ZDHHC1 ZDHHC11B ZDHHC3 ZFAND1 ZFP36 ZFP36L1 ZFX ZFYVE16 ZFYVE27 ZFYVE9 ZGPAT ZHX3 ZKSCAN5 ZKSCAN7 ZMIZ1 ZMYND15 ZNF117 ZNF135 ZNF143 ZNF154 ZNF19 ZNF195 ZNF197 ZNF219 ZNF23 ZNF24 ZNF248 ZNF253 ZNF254 ZNF257 ZNF281 ZNF30 ZNF322 ZNF326 ZNF331 ZNF335 ZNF33B ZNF341 ZNF358 ZNF362 ZNF391 ZNF394 ZNF395 ZNF397 ZNF429 ZNF43 ZNF431 ZNF444 ZNF473 ZNF486 ZNF493 ZNF502 ZNF506 ZNF510 ZNF521 ZNF524 ZNF570 ZNF582 ZNF592 ZNF596 ZNF621 ZNF628 ZNF629 ZNF646 ZNF668 ZNF681 ZNF682 ZNF688 ZNF695 ZNF703 ZNF704 ZNF71 ZNF711 ZNF714 ZNF737 ZNF738 ZNF746 ZNF770 ZNF787 ZNF792 ZNF835 ZNF837 ZNF853 ZNF865 ZNF91 ZNRF1 ZNRF2 ZUP1 ZZEF1

Column: MSB-19-e11627.pdf-7-Unnamed_18
Genes (6): GATA4 IRF8 MBD2 NRF1 TEAD1 TEAD2

Column: MSB-19-e11627.nxml--Gene_name
Caption: One of the fine‐mapped SNPs for SLE, rs989**3**  Predicted target genes of fine‐mapped GWAS autoimmune variants using macrophage eGRNsFAM49BSMARCE1GNA15STX4, AC135050.3, ITGAXHLA‐AMALAT1, CTSWCXCR5, HINFPTRAF3IP2ENHOZMIZ1CCR7IL12A
Genes (8): CCR7 CYRIB ENHO GNA15 IL12A SMARCE1 TRAF3IP2 ZMIZ1

Column: MSB-19-e11627-s004.xlsx-eGRN-gene_ENSEMBL
Caption: 1,411–6,742 enhancers, and 1,454–3,869 genes (Fig 1E, Appendix Fig S4A–C; Table 1 and Datasets **[Link]**)  Dataset EV3  Click here for additional data file
Genes (1144): AAAS AASS ABCB5 ABCC6 ABCE1 ABCG2 ABHD16A ABL2 ABRAXAS2 ACAD10 ACAT2 ACBD5 ACER3 ACIN1 ACOD1 ACTL6A ACTR10 ADAD2 ADAM8 ADAT2 ADH5 ADPRH ADPRS ADRB2 AEBP2 AFF1 AFG1L AK6 ALAD ALDH3B1 ALDOA ALG8 ALKBH1 ALYREF AMOTL2 ANAPC16 ANKRD33B ANKRD39 ANKRD49 AP1S2 AP4S1 APIP APOBEC3B APOBEC3C APOBR APOO ARAP2 ARHGAP22 ARHGEF19 ARHGEF6 ARID5A ARL5B ARL6IP6 ARMCX1 ARPC1B ARPC2 ARPC4 ARPIN ARRB2 ASAP2 ASB9 ASPHD1 ASRGL1 ASTL ASXL1 ATAD2 ATF3 ATF5 ATG3 ATP11C ATP5MF ATP5MGL ATP5MK ATP6V0D1 ATP6V1G2 ATP8B3 ATPAF2 ATXN3 ATXN7 AUP1 AURKB AURKC AXIN1 AZIN2 B3GNT5 BACE1 BACE2 BACH1 BAG1 BAG2 BATF3 BCL2L11 BCL2L14 BCL7B BEX1 BEX2 BEX3 BIN1 BIVM BLOC1S1 BLOC1S6 BMP1 BMP6 BMPER BNIP2 BOC BRCA2 BRIP1 BSCL2 BTK BUB1B C11orf86 C14orf93 C15orf40 C17orf113 C19orf12 C1orf74 C2orf76 C3orf38 C4orf36 C4orf46 C5AR1 C8orf88 CA5B CALHM6 CAMK1 CAMK1D CAMK1G CAMK2B CANX CAPZB CARD6 CARD9 CASP5 CASP7 CATIP CATSPER1 CBR3 CCDC117 CCDC138 CCDC146 CCDC170 CCDC69 CCDC88B CCL5 CCN1 CCNYL1 CCR7 CD2 CD300C CD300LB CD300LD CD37 CD38 CD40 CD58 CD6 CD7 CD70 CD99L2 CDC20 CDC25B CDC42 CDC42SE1 CDCA7L CDK16 CDK18 CDK2 CDKN3 CDYL CEACAM21 CEACAM3 CENATAC CENPM CENPU CEP164 CEP43 CEP55 CFAP119 CFAP418 CFAP54 CFAP57 CFB CFLAR CGAS CGGBP1 CGNL1 CGRRF1 CHD1L CHEK2 CHRAC1 CHRNE CHST10 CHST13 CHST15 CIAO2A CKAP4 CLIC1 CLUL1 CMPK2 CMTM6 CNKSR3 CNOT7 CNTRL CNTROB COL25A1 COMMD5 COPE COPS4 COQ2 COQ4 CORO1A CORO1B CORO7 COTL1 COX14 COX17 COX20 CPEB2 CPNE2 CR1L CREB1 CREG2 CRIP1 CRLF2 CRYZL1 CSF3 CSRNP1 CST6 CSTB CSTF2 CUL1 CUTC CYP20A1 CYRIB DAPK1 DBI DCAF11 DCP2 DCUN1D1 DDAH1 DDAH2 DDT DDX19B DDX3X DDX46 DDX47 DEK DENND3 DENND4C DEPDC1B DEPP1 DERL1 DGKE DHTKD1 DHX58 DHX8 DIAPH2 DLGAP3 DMTN DNAAF1 DNAI3 DNAJC14 DNAJC17 DND1 DNHD1 DNM2 DOCK11 DOCK2 DPH6 DRAM1 DRC1 DRC10 DROSHA DSE DSTYK DTNBP1 DTX1 DUSP16 DUSP2 DYNC1LI1 DYNLT5 DZIP3 E2F6 E2F7 EBLN2 EBNA1BP2 ECSCR ECT2 EDEM1 EED EEF1AKMT2 EFR3A EHBP1L1 EHD3 EID3 EIF2AK2 EIF2S3 EIF5AL1 ELF2 ELF3 ELMOD1 EMC8 ENO3 ENOPH1 ENTPD6 ENTREP3 EPC1 EPHA10 EPS15 ERCC8 ERFE ERMAP ERO1A ESPL1 ESRRA ETFDH ETV3 EXOSC9 EYA2 FAAH FAH FAM107B FAM111A FAM135A FAM149B1 FAM162A FAM199X FAM20C FAM219A FAM228A FAM228B FAM234B FANCI FBXL3 FBXL8 FCAR FEZ1 FHL3 FIGN FIGNL1 FKBP1B FLACC1 FLYWCH2 FMNL2 FNBP4 FOXD4 FOXD4L1 FOXO1 FOXP1 FPR2 FSTL1 FUNDC1 FUT4 FXR1 FXYD2 FXYD5 G6PC3 GALNT3 GARIN4 GATA3 GATA5 GATD3 GBP2 GBP4 GCA GCHFR GEM GEMIN2 GIGYF2 GINM1 GJA4 GLOD4 GLRX2 GLTPD2 GLYCTK GMFB GNB4 GNE GNG2 GNPNAT1 GOLGA8A GON7 GORASP1 GP9 GPBP1 GPC4 GPC6 GPR31 GPR82 GPX3 GRHL1 GRK2 GSDMC GSDMD GSK3A GSTZ1 GTF2B GTF2E1 H1-4 H2AZ2 H3-3B HAAO HADHA HADHB HAPLN3 HCFC1 HEATR9 HEBP1 HECTD1 HECTD2 HELQ HERC3 HERPUD1 HES1 HFE HHAT HIF1A HIF3A HM13 HMGCS1 HMGXB4 HNRNPD HNRNPF HNRNPUL2 HOXD8 HPRT1 HSCB HSDL2 HTT HVCN1 ID2 IDH2 IDH3B IER2 IER5 IFNAR2 IFNL1 IFNW1 IFT122 IFT25 IGSF9 IKZF1 IKZF4 IL10RA IL12A IL13RA1 IL15RA IL1RAP IL27 IL3RA ILKAP ING2 INO80D INPP4B INSYN2A IQSEC1 IRF1 IRF2 IRF2BP1 IRF5 ISG20 ITGA9 ITGB3BP ITGB8 ITPK1 JADE3 JAK2 JARID2 JMJD7 KANSL1L KARS1 KAT2A KAT2B KATNA1 KCNA3 KCNAB2 KCNIP3 KCNK13 KCNK7 KCNMB1 KDM4C KDM7A KDM8 KIRREL1 KLF11 KLF16 KLF4 KLF6 KLF7 KLHDC8A KLHL15 KMT2B KNTC1 KPNA1 KPTN KSR1 LAMP3 LARGE1 LARP1B LARP4B LCMT2 LCORL LDLRAD3 LEAP2 LETMD1 LGALS12 LGI2 LHX2 LILRB1 LILRB2 LILRB4 LINGO3 LITAF LMNB1 LONRF2 LONRF3 LPAR6 LPCAT1 LPGAT1 LPL LRATD2 LRP8 LRRC37A3 LRRC45 LRRC58 LSM3 LSM4 LSP1 LSR LTA LTAP1 LUC7L2 LY6G5C LY75 LYPLA1 LYSET LYSMD2 MACO1 MAD2L1 MAF MAFK MAK MAN1B1 MAP1LC3B2 MAP3K7CL MAPK11 MAPKAPK3 MAPRE1 MAT2B MATCAP1 MAX MB21D2 MBNL3 MBOAT1 MBTPS2 MCM6 MCM9 MCMBP MCOLN2 MCOLN3 MCUB MECOM MECP2 MED11 MEGF8 MEI1 MELK METRNL MFAP1 MFSD11 MGAM MGAT4B MICU3 MIEN1 MILR1 MLC1 MMRN1 MOCOS MORC3 MORN2 MOSPD1 MPI MPP3 MRPL15 MRPL32 MRPL48 MRPS11 MRPS14 MRPS22 MRRF MS4A2 MS4A7 MST1 MTCH2 MTIF2 MTMR4 MUC1 MXD1 MYCBP MYD88 MYLK2 MYO1A MYOZ1 N4BP1 N4BP2L1 NAA10 NAB2 NABP2 NALF1 NAPRT NCAPG NCAPG2 NCAPH NCOA7 NDC1 NDFIP2 NDUFAF7 NDUFB1 NDUFB10 NDUFB2 NDUFB4 NDUFC1 NDUFS3 NDUFS5 NECAP2 NECTIN3 NEDD1 NEMP1 NEMP2 NENF NEURL3 NFAM1 NFASC NFKBIZ NIPA1 NIPA2 NIPSNAP3A NKAP NKAPD1 NKD1 NLRP2 NMB NOCT NOL3 NR1D2 NR1H3 NR2F2 NR4A3 NRAP NRN1 NSUN4 NT5DC3 NT5E NTAQ1 NUAK1 NUBP1 NUDT6 NUP107 NUP205 NUP210 NUP37 NUPR1 OCEL1 OCRL OFD1 OGFR OOEP ORAI2 ORMDL2 OSCP1 OSTC OTUD1 OTUD4 OTUD6B OXNAD1 P3H2 PABIR2 PABPN1 PACSIN2 PALLD PAM16 PANK2 PAPPA PAQR8 PARL PARP12 PARPBP PAX2 PCLAF PCMT1 PCSK7 PCYOX1 PDE8A PDRG1 PDXK PEBP1 PEX10 PEX39 PGAP2 PHF6 PI4K2B PI4KB PIAS2 PIGA PIGM PIGU PIGV PIGX PIH1D2 PINX1 PIWIL4 PKN1 PLA1A PLA2G6 PLAUR PLCG2 PLEK2 PLEKHS1 PLK4 PMEL PNKD PNPO PNRC1 POGLUT1 POGLUT2 POLK POLR2G POP1 POPDC2 PPFIA3 PPIA PPID PPIL4 PPM1K PPP1R15A PPP1R2 PPP1R21 PPP1R3E PPP2R2A PPP2R5A PPP4R2 PPTC7 PRAM1 PRDM5 PRDX4 PRKAR2B PROB1 PROCR PRORP PROSER3 PRPF18 PRPF38B PRPS1 PRR5 PSD PSEN2 PSMA2 PSMA3 PSMA4 PSMB10 PSMB6 PSMG2 PSTPIP1 PTGR2 PTPDC1 PTPMT1 PUS7 PWP2 PYM1 QDPR QTRT1 RAB13 RAB23 RAB7A RAB9B RABL2A RAD51D RAD9B RANGRF RAPGEF2 RAPGEF3 RARRES1 RASA4 RASGEF1B RASSF2 RBBP7 RBL1 RBM22 RBM23 RBM27 RBM34 RBM43 RBM45 RBM48 RCCD1 RCL1 RCN1 RCVRN RDH10 RELT REPS2 RET RFLNB RGS10 RGS19 RGS20 RHO RIF1 RILP RIN3 RINL RIOK1 RIPK1 RMDN3 RMI2 RNASET2 RNF141 RNF144A RNF152 RNF166 RNF167 RNF181 RNF19B RNF214 RNF38 RPS6KA2 RPS6KC1 RRAGC RSAD2 RTF1 RTL8A RTN2 RUNX3 RUSC1 RWDD1 RXFP1 SACK1G SALL1 SAP18 SARNP SASH3 SASS6 SAT1 SATB1 SBSPON SCG3 SDC4 SDF2L1 SDHD SECTM1 SEMA3B SEMA4D SEMA5A SENP1 SEPSECS SEPTIN4 SEPTIN6 SERPINB6 SERPINB8 SERPINE2 SERPING1 SERTAD4 SETD3 SF3B6 SGMS1 SGPP2 SH3BP2 SH3BP4 SH3BP5 SH3GL2 SH3GLB2 SHANK1 SHISA4 SHMT1 SHOC2 SIAH1 SIK3 SIN3A SIVA1 SKIC8 SLC15A2 SLC15A4 SLC17A7 SLC24A4 SLC25A10 SLC25A11 SLC25A16 SLC25A28 SLC25A33 SLC25A34 SLC25A39 SLC26A9 SLC35A3 SLC35D3 SLC39A2 SLC43A3 SLC51A SLC68A1 SLC6A12 SLC71A1 SLC71A2 SLC75A1 SLC7A8 SLCO3A1 SLTM SMAD6 SMAD7 SMARCA1 SMC3 SMDT1 SMIM20 SMS SNAP29 SNAPC5 SNCG SNTB1 SNX20 SNX21 SNX3 SOCS1 SOCS2 SOX11 SPAG7 SPINDOC SPN SPTSSA SQOR SRFBP1 SRGAP3 SRR SRSF12 SRSF3 SSBP1 SSC5D SSTR2 ST3GAL6 ST7 STAG2 STAG3 STAMBP STK11IP STK40 STOX1 STRIP1 STX10 STX17 STX3 STX8 STXBP1 SUB1 SUMO3 SUMO4 SWAP70 SYAP1 SYNCRIP SYNE3 SYT15B SYT5 TAB3 TAF1B TAF2 TAF5L TAF9 TAGLN TAGLN2 TAL1 TATDN3 TBC1D10C TBC1D22A TBC1D9B TBKBP1 TBX18 TBX19 TBX21 TCEA1 TCEAL7 TCEAL8 TCEAL9 TCERG1L TCTA TDRKH TEN1 TENT2 TENT4A TET2 TEX12 TFCP2L1 TFE3 TFEC TFIP11 THG1L TIFA TIMELESS TIMM10 TIMMDC1 TIMP2 TK1 TLK2 TLNRD1 TM4SF19 TMC6 TMEM131 TMEM14B TMEM171 TMEM187 TMEM39A TMEM42 TMEM50B TMEM63A TMEM71 TMPPE TMSB4X TMX2 TNFSF10 TNFSF12 TNFSF9 TNIP1 TNNT1 TNRC6A TOMM6 TOPBP1 TOR3A TOX4 TP63 TPX2 TRA2A TRADD TRAPPC10 TRAPPC2 TREML1 TRIM31 TRIM68 TRIP10 TRIP4 TRMT11 TRMT13 TRMT2B TRMT44 TRPM8 TSC22D3 TSEN15 TSLIG3A TSLIG3C TSNAX TSPAN33 TTC31 TTC39A TUBGCP3 TUBGCP5 TUSC3 TWF2 TXLNG TXNDC2 TXNL4B TXNRD2 U2AF1 UBA1 UBE2E1 UBE2F UBE2V1 UBN2 UCHL5 UIMC1 UNC79 UPF3B UPK3BL1 UQCRQ USP1 USP11 USP15 USP30 USP9X UST VAMP8 VAPA VEGFB VEZF1 VGLL3 VIPAS39 VPS26A VPS45 VPS9D1 VSIR WARS1 WAS WASF2 WASHC2A WBP1 WDFY2 WDHD1 WDR44 WDR5B WDR76 WTAP WWOX XBP1 XDH XIAP XPA XPNPEP2 XTBD1 YPEL3 ZBTB32 ZBTB46 ZC3H12D ZC3H7A ZC3HAV1 ZCCHC10 ZCCHC18 ZCCHC4 ZCWPW2 ZDHHC5 ZDHHC6 ZDHHC9 ZFAND2B ZFC3H1 ZFX ZHX1-C8orf76 ZIC2 ZMYM6 ZMYND15 ZNF215 ZNF24 ZNF26 ZNF326 ZNF385C ZNF397 ZNF428 ZNF467 ZNF487 ZNF488 ZNF596 ZNF628 ZNF654 ZNF66 ZNF664 ZNF668 ZNF800 ZNF85 ZNF865 ZNG1A ZNRF1 ZUP1
